Source: Rummagene, which extracts columns of genes from supplementary tables. Genes are given as human symbols even where the study used another organism, and not in the table's order.

Genes (296): DEFB4A, WDR72, PSG11, ADAMTSL3, PRR23D2, KLRC1, SLX1A, GRIN2D, F13A1, MSH2, GSTT2, CNTNAP3B, FCGBP, PRAMEF10, B3GALT1, PRB1, MUC19, ZNF705A, PRSS2, QTGAL, ABHD17A, ARL17B, KATNAL2, SPATA31E1, CTRB2, SAMD11, NPEPPS, PKD1, PGBD2, EEF2KMT, ABCG8, NBPF1, SUZ12, OR4K2, FAM20C, RPTOR, CROCC, ZNF705G, ASTN2, ZDHHC11, CBFA2T3, LGALS9, NBPF4, CTNNA2, PIWIL1, DEFB106A, RHPN2, FSTL4, TAF11L10, CCDC148, RHCE, SKAP2, KLHL24, EYS, PDGFD, RIMBP3, ANTXR2, AKAP3, RAP1A, ZMYM5, DMBT1, TBC1D3, ZNF888, PTPRD, CRTC1, NCOA3, PPP1R26, SHC2, RAB38, POTEB2, OTOP1, CCSER1, DIP2B, OPCML, PDPR, ZNF676, ANKRD30A, DLG1, ENOX1, TRIM48, SERF1A, ABCA1, CLPTM1L, CAB39L, SULT1A1, MAP3K5, MUC17, GALNT9, PRAMEF11, DLC1, MRPL48, LOC124901712, DEFB107A, FCGR2B, GTF2IRD2, TCAF1, ST8SIA5, ANKRD62, CPSF2, HIC2, ZRANB3, PRAMEF1, SIRAL2, FAM153A, ZDHHC14, CLTCL1, ZNF658, DDTL, MSH3, ANKRD36, FRAS1, SCAPER, LOC124908083, OR2A1, ALG1, ANKRD31, CLPSL1, CSMD1, PSPC1, TYW1, FKBP5, VRK3, OR4K1, NAIP, KANSL1, ARHGAP23, POLR2J2, NBPF10, RASA4, SORD, KCNQ5, DYNC2I1, MUC12, PRH1, OR4Q3, STON1, ANXA8L1, RDM1, THSD4, TRAPPC12, SPTLC2, FAM25A, SBF2, LOC100652777, TP53TG3, TMEM191C, SLC44A5, PHRF1, PCDH15, TTN, CDH4, ZNG1A, SLC25A18, DYM, TRIM64, CCDC77, NPY4R, C1orf159, GPAT2, PRAMEF18, LOC128966677, DEFB104A, MUC20, C1QTNF3, ZNF268, DLG2, RASA3, PTPRN2, C4A, LOC124905373, ARHGEF35, LOC124906470, FAM90A1, C2orf78, ANHX, EXD3, EPPK1, CTRB1, DNER, MST1, ZNF140, MUC4, LOC124902694, OR4N2, OR4M1, NBPF26, HSPA6, EHMT1, WDR70, PDE4DIP, SMN1, DND1, GPRIN2, CKMT1A, TBC1D32, GLIS3, PRR20A, LILRA3, MUC1, DIP2C, INTS4, CRYBG1, OSBPL6, CLEC18A, ZNF10, GSTT4, DMXL2, UPK3BL2, CCDC127, ZFPM1, PRIM2, CACNA1C, BAHCC1, PRR23D1, ASCC3, SULT1A2, AFAP1, ST6GAL1, SAR1B, FFAR1, STRC, LOC128966590, RPH3AL, SPAG11A, GALNTL6, MAMDC2, CEP72, RIMS1, OR2T6, LOC124908120, AQP7, TAFA5, FOXD4, KIR2DL1, PKHD1, CNOT2, LPA, PDLIM3, EIF3C, FCGR3A, TRIM66, DUSP22, SHLD2, PLAAT2, NPIPA1, LOC105375434, PSG1, LOC124907512, ZCWPW2, ACSL3, TANC1, SLC25A48, ARFGEF2, ROBO1, DDT, APOBEC3A, LOC124904409, GRAP, USP17L10, GTF2H2, GSDMC, GRAMD4, SMG1, OR4F3, BMS1, RAG1, SCFD1, TWIST2, UIMC1, SYT15, SEC23A, GRID2, GOLGA6L24, MRGPRX1, ASNS, STARD9, KSR2, LSAMP, LOC124906869, SPDYE1, CDK11A, AMY1A, CLVS1, GGT1, YBEY, ERICH1, ANKS1B, CHODL, OR4F17, PRKN, DEFA1, KCNIP4, LOC124908084, HP, PDXDC1, PGA3
Column: 41588_2024_2051_MOESM4_ESM.xlsx-Supplementary_Table_5-Unnamed_0

Genes (188): EYS, C2orf78, ZNF268, EPPK1, SCFD1, GALNTL6, OR4F3, ZNF705G, ANKRD31, WDR70, ASCC3, OR4M1, TRAPPC12, ANKRD62, BAHCC1, SYT15, ACSL3, OR4K1, CLTCL1, CCDC77, CHODL, ZCWPW2, SBF2, DMBT1, GLIS3, CCDC148, MSH3, CROCC, CTRB1, STARD9, CRYBG1, RPH3AL, CBFA2T3, PLAAT2, DLG1, VRK3, GPAT2, MUC12, PDLIM3, DLG2, OR4Q3, C1QTNF3, SULT1A1, KANSL1, B3GALT1, MUC20, THSD4, SKAP2, KSR2, EXD3, KATNAL2, PDXDC1, TTN, CAB39L, ZDHHC11, LSAMP, SAR1B, FAM20C, ABCA1, KLHL24, ABCG8, MAMDC2, SLC44A5, PTPRD, CCDC127, TBC1D32, LOC124902694, PSPC1, DNER, CEP72, AKAP3, SEC23A, OR4K2, WDR72, TCAF1, F13A1, FRAS1, ARFGEF2, ZNF676, MUC17, ZNF140, DYNC2I1, DMXL2, CACNA1C, GRAMD4, RASA3, ERICH1, LOC100652777, TRIM66, ST8SIA5, LOC124906869, UIMC1, DIP2C, MUC19, LOC105375434, GSTT2, RAP1A, CNOT2, PKHD1, GPRIN2, GRIN2D, ZDHHC14, ST6GAL1, ENOX1, EHMT1, LOC124906470, GRID2, DYM, ANHX, MRPL48, CLVS1, RAB38, FCGBP, CRTC1, CTNNA2, ANTXR2, DDT, YBEY, UPK3BL2, SHC2, SLC25A18, GALNT9, STON1, LOC128966677, ZFPM1, CSMD1, TWIST2, DIP2B, KLRC1, ADAMTSL3, CTRB2, DDTL, DLC1, MAP3K5, PRH1, FKBP5, ZNF10, KCNIP4, FSTL4, OSBPL6, CLPTM1L, ASTN2, RPTOR, ZMYM5, TAFA5, PRR23D1, MUC4, CDH4, ANKS1B, PCDH15, PTPRN2, PHRF1, MSH2, PDGFD, OR2A1, DND1, PRSS2, HP, CPSF2, ZRANB3, OR2T6, TANC1, CCSER1, C1orf159, SPTLC2, PGBD2, NCOA3, KCNQ5, PIWIL1, SIRAL2, OR4N2, OPCML, ROBO1, MUC1, ANKRD30A, RIMS1, GSDMC, LOC124901712, ZNF888, RAG1, LPA, PRKN, SAMD11, NPY4R, SCAPER, CLPSL1, SLC25A48, AFAP1
Column: 41588_2024_2051_MOESM4_ESM.xlsx-Supplementary_Table_5-Unnamed_3

Genes (61): LOC124905373, LOC124908082, HSD3B1, UGT2B15, OR4Q3, ZSCAN25, LOC124906470, OR4F17, DUX4, ACTR3B, USP17L10, GPAT2, SORD, OR2A1, POLR2J, RDM1, LINC02798, FAM90A1, RHPN2, GPHRA, AMY1A, RABGEF1, EFL1, KRT18, DEFA1, TBC1D3, TRIM48, C2orf78, TRIM16, PLEKHM1, OR4F3, DPY19L1, PRIM2, EMB, ARHGEF35, GRAP, DEFB4A, ACSM2A, SPDYE1, RGPD3, BTNL3, LOC124908130, FKBP9, ARL17B, PRR20A, TAF11L10, MBD3L2, NAIP, ACTR3C, NPEPPS, FBXW10, ZNF808, KLHL2, PGA3, FOLH1, KANSL1, HYDIN, PRR23D2, TP53TG3, TYW1, GTF2H2
Column: 41588_2024_2051_MOESM5_ESM.xlsx-Fig5-AFR_nonAFR

Genes (15): TBC1D3, RHPN2, STRC, BMS1, FAM90A1, NPEPPS, DEFB4A, ARHGEF35, PRR23D2, GTF2H2, PRAMEF1, OR4F3, LGALS9, HLA-DRB1, GRAP
Column: 41588_2024_2051_MOESM5_ESM.xlsx-Fig6B-AFR_nonAFR

Paper: PMC11821543
